Paper: PMC4430767
Gene lists read by software from the paper's tables and supplementary files (Rummagene). Names were converted to human gene symbols, whatever the organism studied; row order is not kept.

Column: eva0008-0423.pdf-5-Unnamed_0
Genes (7): ACHE MB MITF MMP12 PSMA1 QPCT SPARC
